Gene lists read by software from the paper's tables and supplementary files (Rummagene). Names were converted to human gene symbols, whatever the organism studied; row order is not kept.

Genes (49): ARHGAP27, PEAK1, RSKR, SCAF4, SERPINF2, SERPING1, SERPINI1, SERTAD1, SERTAD2, SESN3, SESTD1, SETD2, SETD4, SETD5, SEZ6L2, SF1, SF3A2, SF3B1, SF3B4, SF3B5, SFI1, SFMBT2, SFN, SFPQ, SFRP2, SFRP4, SFSWAP, SFTA2, SFTPB, SFTPC, SGCB, SGCD, SGPP2, SGSH, SGSM3, SH2B2, SH2B3, SH2D2A, SH2D3A, SH2D6, SH3BGR, SH3BGRL2, SH3BGRL3, SH3BP4, SH3GL2, SRSF1, SRSF3, SRSF4, SRSF8
Column: 170289.f1.pdf-232-SERPINF1; 170289.f1.pdf-233-SERPINF1

Genes (47): SH3PXD2A, SH3RF2, SH3TC1, SH3YL1, SHANK3, SHC3, SHC4, SHD, SHE, SHH, SHISA5, SHMT1, SHOX2, SHPK, SHQ1, SHROOM2, SHROOM3, SHROOM4, SI, SIAE, SIDT1, SIGLEC15, SIGLEC7, SIK1, SIK3, SIPA1L2, SIPA1L3, SIRPA, SIRT5, SIX1, SKA3, SKIL, SKP1, SKP2, SLA2, SLAMF1, SLAMF7, SLAMF8, SLC10A1, SLC10A2, SLC11A1, SLC12A3, SLC13A2, SLC13A3, SLC13A5, SLC14A1, SLC15A1
Column: 170289.f1.pdf-232-SH3GLB1; 170289.f1.pdf-233-SH3GLB1

Genes (48): SLC16A1, SLC16A14, SLC16A2, SLC16A4, SLC16A5, SLC16A6, SLC16A7, SLC17A4, SLC17A9, SLC18A1, SLC19A1, SLC1A3, SLC1A5, SLC22A1, SLC22A11, SLC22A15, SLC22A2, SLC22A23, SLC22A5, SLC22A6, SLC23A1, SLC23A2, SLC25A1, SLC25A13, SLC25A14, SLC25A20, SLC25A21, SLC25A22, SLC25A25, SLC25A30, SLC25A32, SLC25A4, SLC25A5, SLC25A6, SLC26A4, SLC28A3, SLC29A1, SLC2A14, SLC2A3, SLC2A4RG, SLC30A1, SLC30A3, SLC31A2, SLC34A2, SLC35A1, SLC35A2, SLC35D1, SLC35D3
Column: 170289.f1.pdf-234-SLC15A2; 170289.f1.pdf-235-SLC15A2

Genes (48): NHERF1, NHERF2, PRELID3B, SLC36A1, SLC36A4, SLC37A2, SLC37A4, SLC38A10, SLC38A2, SLC38A3, SLC38A4, SLC39A13, SLC39A3, SLC39A4, SLC39A5, SLC39A8, SLC3A1, SLC41A2, SLC44A2, SLC44A3, SLC44A4, SLC45A4, SLC46A1, SLC47A1, SLC48A1, SLC4A3, SLC5A1, SLC5A6, SLC5A9, SLC6A13, SLC6A14, SLC6A3, SLC6A4, SLC6A8, SLC7A1, SLC7A11, SLC7A6, SLC7A7, SLC9A8, SLCO1B1, SLCO1B3, SLCO2A1, SLCO2B1, SLCO5A1, SLFN5, SLIT3, SLK, SLPI
Column: 170289.f1.pdf-234-SLC35E1; 170289.f1.pdf-235-SLC35E1

Genes (45): ARHGAP33, KDM5D, MIEF1, PPP4R3B, SMAD3, SMAD5, SMAD7, SMAGP, SMAP1, SMARCA2, SMARCA4, SMARCA5, SMARCD3, SMARCE1, SMC5, SMCHD1, SMG7, SMN1, SMNDC1, SMO, SMOX, SMPD1, SMPD3, SMU1, SMURF1, SMURF2, SMYD1, SMYD3, SNAP23, SNAPC3, SND1, SNN, SNRPA1, SNRPB2, SNRPE, SNRPF, SNRPN, SNTB2, SNX10, SNX19, SNX25, SNX4, SNX5, SNX8, SRCIN1
Column: 170289.f1.pdf-236-SMAD1; 170289.f1.pdf-237-SMAD1

Genes (49): AFG2A, SOAT2, SOCS2, SOCS3, SOCS5, SOD2, SOD3, SOHLH1, SOHLH2, SORBS1, SORBS2, SORBS3, SORCS1, SORCS2, SOS2, SOSTDC1, SOX1, SOX10, SOX15, SOX18, SOX30, SOX8, SP140, SP140L, SP8, SPACA1, SPAG17, SPAG4, SPAG9, SPART, SPATA13, SPATA17, SPATA18, SPATA2, SPATA6, SPATA7, SPCS1, SPCS3, SPDEF, SPECC1, SPEG, SPESP1, SPG11, SPI1, SPIN2A, SPIN3, SPINK1, SPINK2, SPINK5
Column: 170289.f1.pdf-236-SOAT1; 170289.f1.pdf-237-SOAT1

Genes (49): ITPRID2, SPIRE2, SPOCK1, SPOCK2, SPON1, SPON2, SPOPL, SPPL2B, SPRR1B, SPRR3, SPSB1, SPSB4, SPTA1, SPTB, SPTBN1, SPTLC1, SPTLC3, SPTY2D1, SQLE, SQSTM1, SRC, SRCAP, SRD5A1, SREBF1, SREK1IP1, SRGAP1, SRGAP2C, SRGN, SRMS, SRP72, SRPK2, SRPK3, SRPRB, SRRM1, SRRM2, SRRM3, SRSF1, SRSF11, SRSF3, SRSF4, SRSF5, SSBP3, SSH1, SSH2, SSH3, SSR3, SSTR1, SSTR2, U2SURP
Column: 170289.f1.pdf-238-SPINT1; 170289.f1.pdf-239-SPINT1

Genes (49): SSX2IP, ST13, ST14, ST3GAL2, ST3GAL4, ST3GAL6, ST6GAL1, ST6GALNAC6, ST7, ST7L, ST8SIA4, STAG3, STAM2, STARD10, STARD4, STARD7, STARD9, STAT1, STAT3, STAT4, STAT5A, STAT6, STEAP1, STIM2, STIP1, STK17A, STK17B, STK3, STK31, STK33, STK39, STOM, STOML2, STON1, STRADA, STRN3, STUB1, STX6, STX7, STX8, STXBP3, STXBP5L, SUB1, SUGT1, SULT1A3, SULT1A4, SULT1B1, SULT1C2, SULT2A1
Column: 170289.f1.pdf-238-SSX1; 170289.f1.pdf-239-SSX1

Genes (49): KMT5B, PDPN, SUPT16H, SUPT4H1, SURF1, SURF4, SUSD4, SUZ12, SV2B, SVEP1, SVOP, SVOPL, SYCE1L, SYCP3, SYDE1, SYDE2, SYMPK, SYNC, SYNE1, SYNJ2, SYNJ2BP, SYNM, SYNPO2, SYPL1, SYT1, SYT7, SYTL1, SYTL3, SYTL4, SYTL5, TAB2, TACC1, TACC2, TACR2, TAF13, TAF15, TAF1D, TAF8, TAF9B, TAGAP, TAGLN, TANC2, TANK, TAOK3, TAP1, TAP2, TARBP1, TARDBP, TARP
Column: 170289.f1.pdf-240-SUMO3; 170289.f1.pdf-241-SUMO3

Genes (47): CRIPTO, DYNLT2, ELOB, ELOC, FASTKD4, FYRD1, SERINC2, TAS2R14, TAS2R16, TATDN1, TBC1D1, TBC1D16, TBC1D19, TBC1D22A, TBC1D8, TBC1D9, TBCB, TBCD, TBCEL, TBL1X, TBPL1, TBR1, TBX2, TBX3, TBX6, TBXAS1, TCEAL2, TCEAL3, TCEAL4, TCERG1, TCF19, TCF25, TCF3, TCF7L1, TCF7L2, TCFL5, TCN2, TCP11L1, TCP11L2, TDG, TDP1, TDP2, TDRD10, TDRD7, TDRD9, TDRKH, TEAD2
Column: 170289.f1.pdf-240-TARSL2; 170289.f1.pdf-241-TARSL2

Genes (47): ALYREF, NELFCD, TEF, TEK, TEKT4, TEP1, TET1, TET2, TEX11, TEX19, TEX261, TEX9, TF, TFAM, TFAP2A, TFDP1, TFDP2, TFE3, TFEB, TFF1, TFF2, TFF3, TFG, TFPI, TFPI2, TFRC, TG, TGFA, TGFB1I1, TGFBR3, TGM2, TGM4, TGS1, THAP2, THBD, THBS1, THBS4, THEM5, THG1L, THNSL1, THNSL2, THRA, THRAP3, THRB, THSD7A, THUMPD1, THY1
Column: 170289.f1.pdf-242-TECTA; 170289.f1.pdf-243-TECTA

Genes (48): TICAM1, TIE1, TIFA, TIGD2, TIGD7, TIMELESS, TIMM13, TIMM17B, TIMM23, TIMM44, TIMM8B, TIMP4, TINAG, TINAGL1, TIPARP, TIPRL, TJP2, TJP3, TKTL1, TLCD2, TLE2, TLE3, TLE4, TLN2, TLR1, TLR2, TLR3, TLR4, TLR5, TLR6, TLR7, TLR9, TLX2, TM2D3, TM4SF18, TM4SF19, TM4SF20, TM4SF4, TM7SF2, TM9SF2, TM9SF3, TMBIM1, TMBIM4, TMC4, TMC5, TMC6, TSPAN5, TSPAN7
Column: 170289.f1.pdf-242-TIAL1; 170289.f1.pdf-243-TIAL1

Genes (48): PMEPA1, SARAF, TIPE1, TLCD4, TMEM47, TMEM50A, TMEM60, TMEM61, TMEM62, TMEM63C, TMEM65, TMEM67, TMEM72, TMEM86B, TMEM87A, TMEM91, TMEM92, TMEM97, TMIGD1, TMLHE, TMOD1, TMOD2, TMOD3, TMPRSS15, TMPRSS4, TMPRSS6, TMSB10, TMSB15B, TMSB4X, TMTC4, TMX3, TNC, TNF, TNFAIP1, TNFAIP3, TNFAIP6, TNFAIP8, TNFRSF10A, TNFRSF10D, TNFRSF11A, TNFRSF13B, TNFRSF17, TNFRSF18, TNFRSF19, TNFRSF1A, TNFRSF1B, TNFRSF25, VMP1
Column: 170289.f1.pdf-244-TMEM45B; 170289.f1.pdf-245-TMEM45B

Genes (48): ANO9, TNFSF12, TNFSF15, TNFSF18, TNIP1, TNKS2, TNMD, TNNC1, TNNC2, TNNI2, TNNI3, TNNT1, TNPO1, TNPO2, TNRC18, TNRC6B, TNS3, TNS4, TNXB, TOB1, TOLLIP, TOM1L2, TOMM40, TOP1, TOP3A, TOP3B, TOR1AIP2, TOX, TP53, TP53BP1, TP53BP2, TP53I11, TP53TG5, TP73, TPBG, TPD52L1, TPK1, TPM1, TPM2, TPM3, TPM4, TPMT, TPP2, TPPP, TPR, TPRG1, TPSAB1, TPSB2
Column: 170289.f1.pdf-246-TNFRSF6B; 170289.f1.pdf-247-TNFRSF6B

Genes (41): NCOR2, RO60, TICAM1, TPST2, TPT1, TPTE, TRA, TRABD, TRAF3, TRAF6, TRAIP, TRAK1, TRAM2, TRANK1, TRAPPC10, TRAPPC6A, TRDMT1, TRHDE, TRIB1, TRIM14, TRIM15, TRIM2, TRIM21, TRIM25, TRIM29, TRIM31, TRIM33, TRIM37, TRIM38, TRIM44, TRIM55, TRIM56, TRIM7, TRIM9, TRIO, TRIP11, TRMT1, TRMT112, TRMT2B, TRPA1, TYW2
Column: 170289.f1.pdf-246-TPST1; 170289.f1.pdf-247-TPST1

Genes (47): CEP41, CFAP70, ODAD4, SKIC3, TDP2, TRPC4AP, TRPM4, TRPM7, TRPV1, TRPV2, TRPV6, TRUB1, TSC1, TSC2, TSC22D3, TSEN15, TSHZ3, TSLP, TSNAXIP1, TSPAN11, TSPAN12, TSPAN13, TSPAN14, TSPAN2, TSPAN3, TSPAN31, TSPAN33, TSPAN4, TSPAN8, TSPY1, TSPYL1, TSSC4, TTBK2, TTC13, TTC17, TTC19, TTC23, TTC39B, TTC39C, TTC5, TTC6, TTC7B, TTK, TTLL3, TTLL5, TTR, TTYH2
Column: 170289.f1.pdf-248-TRPC4; 170289.f1.pdf-249-TRPC4

Genes (49): TRARG1, TUBA1A, TUBA4A, TUBB2A, TUBB2B, TUBGCP2, TUFM, TUG1, TUSC3, TUT1, TWIST1, TXLNG, TXN, TXNDC12, TXNL4B, TXNRD1, TXNRD2, TYK2, TYMP, TYROBP, U2AF2, UAP1L1, UBA7, UBAC2, UBAP2, UBC, UBD, UBE2C, UBE2D2, UBE2D3, UBE2F, UBE2G1, UBE2G2, UBE2K, UBE2L3, UBE2L6, UBE2M, UBE2N, UBE2R2, UBE2S, UBE2V1, UBE2W, UBE3A, UBE3C, UBP1, UBQLN2, UBQLN4, UBR4, UBR5
Column: 170289.f1.pdf-248-TUB; 170289.f1.pdf-249-TUB

Genes (45): UCHL1, UCHL3, UCN3, UCP2, UGCG, UGT1A10, UGT1A3, UGT1A4, UGT1A6, UGT1A7, UGT1A9, UGT2A3, UGT2B4, UGT2B7, UGT8, UHMK1, UHRF2, ULBP2, ULK4, UMODL1, UMPS, UNC119, UNC13A, UNC5A, UNC5B, UNC5CL, UNC93B1, UNKL, UPB1, UPF1, UPF3A, UPK3A, UPK3B, UQCC1, UQCRC1, URB1, URGCP, USE1, USH1C, USH2A, USO1, USP1, USP12, USP13, USP14
Column: 170289.f1.pdf-250-UBXN6; 170289.f1.pdf-251-UBXN6

Genes (47): BEST2, BEST4, USP19, USP22, USP24, USP25, USP33, USP34, USP36, USP4, USP42, USP45, USP48, USP49, USP53, USP7, USP9Y, UST, UTP11, UTP14A, UTRN, UXS1, VAMP1, VAMP8, VAPA, VAPB, VASN, VAV3, VCAN, VCL, VDAC1, VDR, VEGFA, VGF, VGLL1, VGLL4, VHL, VIL1, VIM, VKORC1, VMA21, VNN1, VPS13B, VPS13C, VPS13D, VPS18, VPS26A
Column: 170289.f1.pdf-250-USP18; 170289.f1.pdf-251-USP18

Genes (46): BUD23, CFAP44, DCAF13, DNAI4, METTL27, NSD2, NTAQ1, PAAF1, POC1B, SKIC8, TBC1D31, VPS4B, VPS53, VPS8, VRK2, VSIG4, VSTM2A, VSTM2L, VTN, VWA5B2, VWCE, VWDE, WAC, WAS, WASF3, WBP4, WDFY3, WDR1, WDR12, WDR31, WDR33, WDR4, WDR43, WDR46, WDR5, WDR59, WDR7, WDR72, WDR77, WDR86, WDR90, WFDC1, WFDC2, WHAMM, WIF1, WRAP53
Column: 170289.f1.pdf-252-VPS37C; 170289.f1.pdf-253-VPS37C

Genes (48): CCN4, CCN5, CCN6, LYVE1, WLS, WNK1, WNK2, WNK4, WNT10A, WNT11, WNT16, WNT2B, WNT4, WNT5A, WNT6, WNT7A, WNT7B, WRN, WSB1, WSCD1, WT1, WTAP, WWC2, WWP1, XCR1, XDH, XIAP, XK, XKR9, XKRX, XPA, XPC, XPNPEP2, XPO1, XPO7, XRCC1, XRCC2, XRCC3, XRCC5, XRRA1, YAP1, YBX2, YIF1A, YIPF3, YIPF5, YJEFN3, YKT6, YLPM1
Column: 170289.f1.pdf-252-WIPF1; 170289.f1.pdf-253-WIPF1

Genes (48): MAP3K20, PTGR3, TUT4, YPEL5, YTHDC1, YTHDC2, YTHDF1, YWHAQ, ZAP70, ZBED2, ZBED5, ZBTB1, ZBTB10, ZBTB16, ZBTB20, ZBTB26, ZBTB33, ZBTB38, ZBTB4, ZBTB40, ZBTB44, ZBTB46, ZBTB47, ZBTB7A, ZBTB7C, ZBTB8A, ZC3H11A, ZC3H12A, ZC3H13, ZC3H14, ZC3H4, ZC3H7A, ZC3H7B, ZCCHC10, ZCCHC2, ZCCHC4, ZCCHC7, ZCRB1, ZDBF2, ZDHHC1, ZDHHC12, ZDHHC14, ZDHHC17, ZDHHC21, ZDHHC22, ZDHHC6, ZDHHC9, ZFAND2A
Column: 170289.f1.pdf-254-YPEL1; 170289.f1.pdf-255-YPEL1

Genes (46): ZBTB18, ZFAND5, ZFAND6, ZFAT, ZFP14, ZFP3, ZFP36, ZFP36L1, ZFP37, ZFP41, ZFP62, ZFR2, ZFYVE1, ZFYVE19, ZG16B, ZGPAT, ZHX1, ZIC2, ZKSCAN1, ZMAT2, ZMIZ2, ZMPSTE24, ZMYM1, ZMYM5, ZMYND11, ZMYND19, ZMYND8, ZNF101, ZNF114, ZNF124, ZNF133, ZNF160, ZNF165, ZNF18, ZNF185, ZNF197, ZNF207, ZNF219, ZNF223, ZNF23, ZNF230, ZNF235, ZNF236, ZNF248, ZNF25, ZNF253
Column: 170289.f1.pdf-254-ZFAND2B; 170289.f1.pdf-255-ZFAND2B

Genes (46): RNF115, ZFHX2, ZNF260, ZNF264, ZNF266, ZNF273, ZNF280B, ZNF300, ZNF318, ZNF331, ZNF33A, ZNF33B, ZNF35, ZNF358, ZNF362, ZNF365, ZNF37A, ZNF385B, ZNF396, ZNF410, ZNF420, ZNF432, ZNF433, ZNF438, ZNF440, ZNF451, ZNF460, ZNF468, ZNF474, ZNF483, ZNF488, ZNF503, ZNF506, ZNF511, ZNF512, ZNF521, ZNF525, ZNF529, ZNF543, ZNF557, ZNF558, ZNF559, ZNF568, ZNF569, ZNF57, ZSCAN31
Column: 170289.f1.pdf-256-ZNF259

Genes (41): INO80B, POLR1H, ZNF593, ZNF606, ZNF608, ZNF614, ZNF618, ZNF638, ZNF639, ZNF641, ZNF649, ZNF655, ZNF662, ZNF677, ZNF678, ZNF680, ZNF7, ZNF703, ZNF704, ZNF707, ZNF710, ZNF711, ZNF721, ZNF750, ZNF763, ZNF771, ZNF776, ZNF777, ZNF785, ZNF791, ZNF800, ZNF814, ZNF816, ZNF83, ZNF830, ZNF91, ZP3, ZSCAN20, ZSCAN29, ZSWIM6, ZWILCH
Column: 170289.f1.pdf-256-ZNF587; 170289.f1.pdf-257-ZNF587

Genes (40): RNF115, ZFHX2, ZNF260, ZNF264, ZNF266, ZNF273, ZNF280B, ZNF300, ZNF318, ZNF331, ZNF33A, ZNF33B, ZNF35, ZNF358, ZNF362, ZNF365, ZNF37A, ZNF385B, ZNF396, ZNF410, ZNF420, ZNF432, ZNF433, ZNF438, ZNF440, ZNF451, ZNF460, ZNF468, ZNF474, ZNF483, ZNF488, ZNF503, ZNF506, ZNF511, ZNF512, ZNF521, ZNF525, ZNF529, ZNF543, ZSCAN31
Column: 170289.f1.pdf-257-ZNF259

Genes (46): ABCA8, ABCG2, ADAMDEC1, ADIRF, ARHGEF10, ARMC8, CASP6, CCDC68, CHP2, COPS2, CWH43, CXCL12, CXXC4, DHRS11, DHRS9, DMKN, ELAPOR2, ELOVL5, ETV1, F13A1, FKBP1B, FNBP1, GCNT2, GUCA2A, HMGA1, HPGD, HSD17B11, HSD17B2, LRRC19, LXN, MYOT, NEMF, PADI2, PEG10, PIK3CD, PKIB, PRICKLE3, PYGL, RECQL, SGCE, STC2, SYNE2, SYT17, TERT, UGT2B15, XRCC4
Column: 170289.f1.pdf-258-Unnamed_1

Genes (44): ACVR1C, ADSS1, AHCYL2, AKAP19, AKR1B10, ARHGAP44, ARL14, CA12, CC2D2A, CLDN23, CPM, DENND2A, FABP4, FADS1, FCHO1, FZD9, GALNT18, GOLM1, GPR15LG, HIGD1A, HLA-DMA, HPGD, MMP28, NR5A2, PAM, PAQR5, PAX6, PLCE1, PPID, PPP2R3A, PREP, RASAL1, RUNDC3B, SCGN, SELENBP1, SLC4A11, SLC4A4, SLC9A2, SMTN, SULT1A2, TRMT11, TSPAN1, TSPAN7, ZNF575
Column: 170289.f1.pdf-259-ENPP1

Genes (45): AQR, CDC42BPA, CITED1, CUZD1, DEGS2, DMAC2L, DZIP3, EPB41L1, ERBB2, FAM47E, FXYD1, GLB1L2, GNG4, GPRIN1, LITAF, MAP3K1, MAPDA, MPZL2, MTURN, MYLIP, MYO6, NR3C2, NR4A2, PC, PDS5B, PDXK, PGAP3, RAB11FIP4, RAPH1, SEMA4D, SFXN5, SGK2, STMN2, SULT1A1, SUSD1, TERF2, TMEM125, TMEM242, TMEM63A, TSHZ1, TUBB3, UGDH, WASF1, ZNF592, ZNF846
Column: 170289.f1.pdf-260-SPPL2A

Genes (49): ABI3BP, ACADS, ADGRF4, ANXA9, ARRB1, C1orf210, CA9, CLN6, EMP2, ERAP2, FLVCR2, FRMD4B, GCNT2, GPX3, HENMT1, HIGD1A, HNF1B, HTR4, ILDR1, ITGB8, LIMCH1, MAP3K8, MYOT, NR5A2, PAQR5, PCSK6, PDE9A, PLCE1, PLP1, PRSS23, QPCT, RAB27B, RASEF, RAVER2, SCGN, SLC25A34, SPATA6L, SPIB, SRI, STMN2, STOX2, SULT2B1, TACSTD2, TMPRSS13, UGDH, VIPR1, XKR4, ZNF311, ZNF426
Column: 170289.f1.pdf-261-LRG1

Genes (41): ABCA8, ADAMDEC1, ADH1A, AKAP19, ANK2, ANO5, AQP8, CA1, CA2, CA4, CD177, CDKN2B, CHGA, CLCA4, CLDN23, CXCL12, EDN3, FBLN1, FXYD1, GCG, GDPD2, GUCA2A, GUCA2B, HSD17B2, MAMDC2, MS4A12, NEUROD1, NR5A2, PCK1, PHLPP2, PKIB, SCARA5, SEMA6D, SFRP1, SLC16A9, SLC26A3, SLC4A4, TCF21, TRPM6, TSPAN7, USP2
Column: 170289.f1.pdf-262-GPX3

Genes (49): ADAMTS1, AQP1, C11orf96, CDH2, CEACAM7, CES2, CNNM2, COLEC12, CP, CPNE8, CYP1B1, DHRS11, EDIL3, EPB41L3, GPX3, HAPLN1, HPGD, IGF1, IL6R, ITIH5, KCTD12, LPAR1, MALL, MGAT4A, MPEG1, MYLK, NDN, NR3C1, PAG1, PAPPA, PDE2A, PKIB, PPP1R16B, RARRES2, RGMA, RUNDC3B, SCG2, SETBP1, SNAI2, SPARCL1, SYNE3, TMCC3, TMEM171, TRAF3IP3, TRPC1, TSPAN7, UNC5C, XKR4, ZG16
Column: 170289.f1.pdf-263-MEIS1

Genes (47): ADAP2, AHCYL2, BGN, CACNA2D1, CCDC80, CCL14, CFH, CLIC5, CNRIP1, DCN, DDR2, DOCK10, FAM107A, FGL2, FRMD6, GGTA1, GIMAP6, GNB4, GPC6, HDAC9, HIGD1A, MAF, MCC, MS4A7, NAAA, PDGFRA, PLAC9, PLOD2, POSTN, PRDX6, PRKAR2B, PTPRR, RAB37, RASGRP3, RBMS3, RELL1, RUNX1T1, SEMA6A, SLC46A3, SLC9A9, SMPDL3A, TIMP2, TP53INP2, TTC22, VCAM1, ZCCHC24, ZEB2
Column: 170289.f1.pdf-264-LOC344887

Genes (48): ABCA6, AKT3, ANTXR1, APOE, ASPN, BCL2L11, CAVIN2, CD163, CD48, CEP85L, CLCN2, COL13A1, COL28A1, CPM, CSF1R, CTSZ, CYGB, CYS1, EVI2B, F13A1, FNBP1, GIMAP1, GNA11, GNG2, GPNMB, ITM2C, LIFR, LOX, MEF2C, MRC1, MXD1, PDLIM3, PTGER3, PTGIS, RAB34, RDX, RGL1, SGK1, SIGLEC1, SLC30A4, SLIT2, SNAP25, SSBP2, STAB1, SYNC, TCF4, TIMP3, ZFPM2
Column: 170289.f1.pdf-265-SLC20A1

Genes (44): AMOTL1, ANKRD6, ANXA3, ARHGAP15, ARHGAP42, ARHGEF6, ARMCX1, AXL, B3GNT7, BACE2, CLEC2B, COL3A1, COL6A2, CYLD, DKC1, ECM2, ETV4, FERMT1, FERMT2, FN1, FXYD6, GAS7, GLTP, GPX2, HLA-DRB1, HYCC1, IGFBP3, ITGA6, JAM3, JAZF1, MET, MYO5A, NEBL, NRP1, OLFML1, PALM2AKAP2, RCAN1, RNF43, SLC2A13, SORD, TNS1, UGP2, ZNF304, ZNRF3
Column: 170289.f1.pdf-266-CD36

Genes (47): AIDA, ASCL2, ATG12, AXIN2, C4orf46, CDK19, CEMIP, DCLK1, DOCK11, DYNC1LI2, ETS2, FGF20, GALNT6, GINS1, HNRNPA0, KIF1B, LEPROTL1, MAK16, MAP1LC3B, MAPK1, MARVELD2, MYH7B, NAA30, NAP1L1, NXT2, OTULIN, PFKFB2, PIGW, PLEKHA3, PLEKHB2, PNKD, PPP1R2, PROX1, PTRH1, RABGAP1, RASA1, S100P, SCRIB, SLC38A1, SP5, SYK, SYNGR3, TMEM41B, TNFRSF11B, TOMM22, TSPAN5, YRDC
Column: 170289.f1.pdf-267-CD44

Genes (46): ANKRD46, ANTXR1, APBB2, ARL6IP5, CCNF, CHST6, CXCL16, DNAJC19, EXOSC2, GEM, GLIS2, GPRC5A, GRK5, HMGN4, KIF5B, KRT80, LOXL4, MICAL2, NAV1, OLFML2A, PLA2G12A, PLAAT3, PLD1, PPL, PPP1CC, PPP1R14C, PRSS23, PRSS3, PYCARD, RBMS2, SAP130, SAP30L, SH3TC2, SLC22A4, SLC66A3, SNTB1, SNX12, SYTL2, TMEM127, TNRC6C, TSC22D1, TTL, UBE2H, UBR7, VPS41, ZNF467
Column: 170289.f1.pdf-268-TM7SF3

Genes (44): ABCC3, ADIRF, AHNAK2, ARHGAP42, ASB9, ATP8A1, CCL7, CD14, CD70, CEMIP, CFL2, CLIC3, CNIH3, CREG2, CSF2, DENND5B, ELFN2, FAM20C, FHL1, IFIT1, KRT86, LACTB, LAPTM5, LIPG, MAML3, MIA2, PLAUR, PRICKLE1, PROX1, PTGER2, RARRES2, RASSF4, RTEL1, SPARC, STRADB, SYNPO, TIMP3, TMEM158, TNFSF9, TRIM22, TXNIP, ZCCHC24, ZEB1, ZMIZ1
Column: 170289.f1.pdf-269-FNIP2

Genes (47): AIDA, ANTXR1, ASCL2, ATG12, C4orf46, CDK19, CXCL16, DCLK1, DOCK11, DYNC1LI2, ETS2, GINS1, HNRNPA0, KIF1B, LEPROTL1, MAK16, MAP1LC3B, MAPK1, MARVELD2, MYH7B, NAA30, NAP1L1, NXT2, OTULIN, PFKFB2, PIGW, PLA2G12A, PLEKHA3, PLEKHB2, PNKD, PPP1R2, PTRH1, RABGAP1, RASA1, SCRIB, SLC38A1, SP5, SYK, SYNGR3, TM7SF3, TMEM41B, TNFRSF11B, TNRC6C, TOMM22, TSPAN5, TTL, YRDC
Column: 170289.f1.pdf-270-FGF20

Genes (46): ANKRD46, APBB2, ARL6IP5, ASB9, CCNF, CHST6, CSF2, DNAJC19, EXOSC2, FNIP2, GEM, GLIS2, GPRC5A, GRK5, HMGN4, KIF5B, KRT80, LOXL4, MAML3, MIA2, MICAL2, NAV1, OLFML2A, PLAAT3, PLD1, PPL, PPP1CC, PPP1R14C, PRSS23, PRSS3, PYCARD, RBMS2, SAP30L, SH3TC2, SLC22A4, SLC66A3, SNTB1, SNX12, SYTL2, TMEM127, TSC22D1, UBE2H, UBR7, VPS41, ZEB1, ZNF467
Column: 170289.f1.pdf-271-SAP130

Genes (45): ABCC3, ACSL5, ADIRF, AHNAK2, ARHGAP42, ARRDC1, ARSL, ATP8A1, CCL7, CD14, CD70, CFL2, CLIC3, CNIH3, CREG2, DENND5B, ELFN2, ERAP2, FAM20C, FBP1, FHL1, IFIT1, IL1R2, KRT86, LACTB, LAPTM5, LIPG, MMP14, PLAUR, PRICKLE1, PTGER2, RARRES2, RASSF4, RTEL1, SERTAD4, SPARC, STRADB, SYNPO, TIMP3, TMEM158, TNFSF9, TRIM22, TXNIP, ZCCHC24, ZMIZ1
Column: 170289.f1.pdf-272-FLJ39051

Genes (47): ABCC2, ACSS1, AKR1C1, ANKRD22, ARL4C, ARSJ, ATP2C2, BARX2, BSPRY, CA12, CYP1B1, DAPK1, DEGS2, DHRS9, EEF1A2, EPB41L1, EREG, FOXA1, GNG4, GPR160, GRHL1, HIPK2, HOXA13, KIAA1217, LAMB1, LIMCH1, LNX1, MAN2A1, MPZL2, NEDD9, NPNT, NR2F2, PBX3, PDS5B, PIK3AP1, PIK3CD, PLCE1, PRSS23, RAB27B, RARRES1, RASEF, REPS2, SLC27A2, STAMBPL1, SYNE2, SYTL2, ZNF586
Column: 170289.f1.pdf-273-CACNA1D

Genes (49): AACS, AADAT, ADPRHL1, ADSS1, ARHGEF10, ATOSA, CDKN1C, COA1, COL1A1, DMXL2, DPY19L1, DST, ELL3, EMP2, EPM2A, FSCN1, GALNT18, GPRIN1, HLA-DMA, INSIG2, KCNH2, L3MBTL3, LMO2, MAPK12, NIBAN2, OSBPL2, PCOLCE2, PIK3R1, QSOX1, RAB11FIP4, RAPH1, RASAL1, RCOR2, SDC3, SERPINB1, SIGLEC6, SLC26A6, SLC44A1, SLC4A11, SMARCA1, SMTN, TERF2, TMEFF1, TMEM63A, TRMT11, TUBB3, WASF1, ZFAND4, ZNF280C
Column: 170289.f1.pdf-274-XBP1

Genes (46): ADH1C, ADTRP, AGR2, AGR3, CA1, CA12, CA2, CAPN9, CLCA1, COL6A1, COL9A3, CUZD1, ELAPOR2, FADS1, FCGBP, FGD1, GUCA2A, HEPACAM2, ITM2C, JCHAIN, MAP1B, MAP7D3, MID1, MSLN, MYH11, MYO1A, NBEA, NXPE4, PCLO, PIGR, PLA2G10, RFLNB, RRAGD, SLC26A3, SLC38A5, SNAI1, ST6GALNAC1, STC2, STMN3, TCEA2, TSPAN1, VSIG2, ZNF134, ZNF350, ZNF512B, ZNF75A
Column: 170289.f1.pdf-275-CC2D2A

Genes (49): ACSL5, ADAMTS2, ADAMTS6, ALDH3B2, ALKAL1, ARRDC1, BFSP1, BTNL3, CDKN2A, CFAP92, DNAH5, EEPD1, FRZB, GDPD5, GLS2, GPR176, GRB10, HABP2, HAPLN3, HILPDA, HS6ST2, IL1R2, IRAK2, ITGA11, ITIH2, LGALS4, LPAR1, LPCAT1, LTBP2, MINDY4, MMP14, P3H1, P4HA3, PDE10A, PPEF1, RNF32, SCNN1B, SEC14L2, SET, SGIP1, SLC41A1, SLC9A7, SOX4, TBX20, TCF7, TCOF1, TENT5C, TOP1MT, ZNF282
Column: 170289.f1.pdf-276-BCAS1

Genes (48): ACSL6, ADAM12, ADAMTS12, AJUBA, ANGPT2, ANOS1, AUNIP, CDH3, CDH6, CEMIP, CFAP251, CHI3L1, COL10A1, COL11A1, CSF2, CYP39A1, DIO2, EGFL6, ESM1, FAP, FGF20, GAS2, GRHL1, GRIN2B, HCN1, ICOS, INHBA, KRT80, LEMD1, LOXL2, LRRC34, MFAP2, MMP7, MSX2, MTHFD1L, NEK5, ODAM, PAH, PDPN, PJA1, PLAU, PROX1, PTP4A3, SNTB1, SPP1, STC1, TNFSF11, VWA2
Column: 170289.f1.pdf-277-CSGALNACT

Genes (47): AIDA, ANTXR1, ASCL2, ATG12, C4orf46, CDK19, CXCL16, DCLK1, DOCK11, DYNC1LI2, ETS2, GINS1, HNRNPA0, KIF1B, LEPROTL1, MAK16, MAP1LC3B, MAPK1, MARVELD2, MYH7B, NAA30, NAP1L1, NXT2, OTULIN, PFKFB2, PIGW, PLA2G12A, PLEKHA3, PLEKHB2, PNKD, PPP1R2, PTRH1, RABGAP1, RASA1, SAP130, SCRIB, SLC38A1, SP5, SYK, SYNGR3, TM7SF3, TMEM41B, TNRC6C, TOMM22, TSPAN5, TTL, YRDC
Column: 170289.f1.pdf-278-TNFRSF11B

Genes (45): ANKRD46, APBB2, ARL6IP5, ASB9, CCNF, CHST6, CSF2, DNAJC19, EXOSC2, FNIP2, GEM, GLIS2, GPRC5A, GRK5, HMGN4, KIF5B, KRT80, LOXL4, MAML3, MIA2, MICAL2, NAV1, OLFML2A, PLAAT3, PLD1, PPL, PPP1CC, PPP1R14C, PRSS23, PRSS3, PYCARD, RBMS2, SAP30L, SH3TC2, SLC22A4, SLC66A3, SNTB1, SNX12, SYTL2, TMEM127, TSC22D1, UBE2H, UBR7, ZEB1, ZNF467
Column: 170289.f1.pdf-279-VPS41

Genes (45): ABCC3, ADIRF, AHNAK2, AKAP5, ARHGAP42, ATP8A1, BCAS1, CCL7, CD70, CFL2, CLIC3, CNIH3, CREG2, DENND5B, ELFN2, FAM20C, FANCE, FHL1, IFIT1, KRT86, LACTB, LAPTM5, LIPG, PLAUR, PRICKLE1, PTGER2, RARRES2, RASSF4, REXO2, RHEBL1, RPS19BP1, RTEL1, SLC16A9, SPARC, STRADB, SYNPO, TIMP3, TMEM158, TNFSF9, TP53I3, TRIM22, TXNIP, ZCCHC24, ZMIZ1, ZNF526
Column: 170289.f1.pdf-280-CD14

Genes (47): ADSL, ALG3, AP2M1, AP3M1, CASC3, DCPS, DDX54, DDX55, DHX30, DHX57, DIABLO, DVL2, EDEM2, EXTL2, GNS, GSK3A, INTS5, LIPE, MED20, MEN1, MLF2, MRPL37, NUMBL, ODF2, PAFAH1B2, PDIA6, POLDIP2, RETREG3, RNH1, SEH1L, SHMT2, SLC25A15, SLC25A39, SNRNP48, STT3A, TFAP4, TIMCC, TMEM222, TMEM39B, TMEM43, TRAPPC4, UBQLN1, VDAC3, VPS4A, WSB2, ZNF74, ZW10
Column: 170289.f1.pdf-281-AARSD1

Genes (48): AACS, ARMC6, BUB3, CERS2, COPS7A, CPSF4, DDB1, DDX50, DPF2, ENO1, EZH2, FIBP, G6PD, GANAB, GMPS, KATNB1, KPNB1, NANP, NAT10, NEU3, NOC4L, NOP14, NOP56, OSBPL10, PA2G4, PHF20, PPP2CA, PREB, PRMT5, PSMF1, PWP2, RAN, RCC2, RHOT1, RPN2, RPUSD4, RUVBL1, RUVBL2, SF3B3, SLC71A1, SRPRA, SSRP1, SYNGAP1, TRIM28, USP5, VARS1, YBX3, ZRANB1
Column: 170289.f1.pdf-282-M6PR

Genes (49): AHCY, ASIC1, ASNS, CD81, CDK4, COQ10A, DPP7, DTD1, EFTUD2, ESYT1, FOXQ1, FTSJ1, G6PC3, GART, GPN3, GRB10, GRPEL2, HSPA13, IPO5, JADE3, KLC2, KLHL11, LDHB, LDLRAD3, MORN4, MTHFD2, NMT1, NOC3L, NONO, NSUN5, NT5C3B, OGFOD1, POLD2, SIM2, SLC39A6, SMYD5, TEAD4, TEX10, TMEM185B, TOMM34, TPD52L2, TSPYL2, TXNDC5, UNC119B, UTP4, WDR74, XPO5, YARS1, ZNF473
Column: 170289.f1.pdf-283-TCF7

Genes (44): ABCA8, ADH1C, AGR3, AKR1B10, ANXA3, C7, CA1, CA2, CCL15, CEACAM7, CKB, CLCA1, COL1A1, CXCL1, CXCL12, CXCL3, DES, EPHB2, FCGBP, FXYD5, GPX3, GUCA2A, HEPACAM2, HS6ST2, ITM2C, JCHAIN, KLF9, KRT24, LDHD, MAOB, MGLL, MT1M, MYH11, MYL9, NXPE4, PDCD4, PIGR, PITX1, PLA2G10, SELENBP1, SLC26A3, SLC4A4, SMPDL3A, TNS1
Column: 170289.f1.pdf-284-SLC3A2

Genes (48): ADAMTS2, ADAMTS6, ADTRP, AGR2, BCAS1, BFSP1, BTNL3, CAPN9, CDKN2A, CFAP92, DNAH5, EEPD1, FRZB, GDPD5, GPR176, GRB10, HABP2, HILPDA, IRAK2, ITGA11, ITIH2, ITM2C, LGALS4, LPAR1, LPCAT1, LTBP2, MINDY4, MYO1A, P4HA3, PDE10A, PLA2G10, PPEF1, RNF32, SCNN1B, SEC14L2, SET, SGIP1, SLC41A1, SLC9A7, SOX4, ST6GALNAC1, TCF7, TCOF1, TENT5C, TOP1MT, TSPAN1, VSIG2, ZNF282
Column: 170289.f1.pdf-285-CA12

Genes (48): ACSL6, ADAM12, ADAMTS12, AJUBA, ALDH3B2, ALKAL1, ANGPT2, ANOS1, AUNIP, CDH6, CEMIP, CFAP251, CHI3L1, COL10A1, COL11A1, CSF2, CYP39A1, DIO2, EGFL6, ESM1, GAS2, GRHL1, GRIN2B, HAPLN3, HCN1, HS6ST2, ICOS, INHBA, KRT80, LEMD1, LOXL2, LRRC34, MFAP2, MTHFD1L, NEK5, ODAM, P3H1, PAH, PDPN, PJA1, PLAU, PTP4A3, SNTB1, SPP1, STC1, TBX20, TNFSF11, VWA2
Column: 170289.f1.pdf-286-GLS2

Genes (47): ADAMDEC1, AKAP19, ANK2, CA1, CA4, CDH3, CDKN2B, CHGA, CLDN23, COL13A1, COLEC12, CP, CPNE8, CXCL1, DCN, DHRS11, EDN3, F13A1, FAP, GCG, GPNMB, GUCA2A, IFITM1, IL6R, KCND3, LPAR1, MMP7, MS4A12, MXD1, NEUROD1, NR3C1, PAG1, PKIB, PLAC9, POSTN, PTPRR, SEMA6D, SIGLEC1, SLC26A3, SLC4A4, SNAI2, SYNE3, TIMP2, TMEM171, TP53INP2, USP2, ZEB2
Column: 170289.f1.pdf-287-MSX2

Genes (45): AKR1C3, AMIGO2, ANKS4B, ARHGAP15, ARHGAP42, B3GNT7, BRD3OS, CD24, CEMIP, CLRN3, COL3A1, COL6A2, DOCK10, EDIL3, FRMD6, GCNT3, GIPC2, GNA11, GPX2, HKDC1, HNMT, IGFBP3, ITGB6, ITIH5, LGALS4, LGR5, LRIG1, LY75, LYZ, MGAT4A, MUC13, NDN, PMEPA1, POF1B, RASSF6, S100P, SLC22A3, SPAG16, TGFBI, TM4SF1, TMCC3, TNFSF10, TOX3, TRPC1, UGT1A1
Column: 170289.f1.pdf-288-NRP1

Genes (49): ABHD2, ACP6, ADGRG1, AMACR, ANXA4, CCDC69, CEACAM1, CHMP4B, CTSC, ECH1, EEPD1, FABP5, FTH1, FZD5, GMDS, GOLT1A, H2AJ, HGD, HNF4A, HNRNPH1, HSDL2, ISG20, KCNE3, KIF13B, LRRC8A, MAML2, MAP2K6, MCF2L, NET1, NT5C3A, NUP98, PLS1, POLD4, RAB5IF, S100A11, SERPINB1, SLC12A7, SLC2A1, SMAD6, SPNS2, STON2, TAGLN2, TGFBR2, TMEM139, TRIM23, TST, TXNDC9, ZFP36L2, ZNF630
Column: 170289.f1.pdf-289-TMPRSS2

Genes (49): ACVR2B, APBB2, BTG3, C21orf91, CAVIN1, CBX6, CIRBP, CLU, CTC1, CTSL, DHX30, FAT1, FECH, FHIP2A, GABBR1, GNG10, HEXIM1, HMG20B, HSPB1, ITPRIPL2, KANK2, MED13L, MT1E, MXRA7, MYO5A, NAB2, NFAT5, NISCH, NKX3-1, PBK, PIAS2, PNISR, POMGNT2, PSIP1, PTGES, PTPRG, RGS10, RNF138, RPRD1A, SGSM1, SLC25A37, SLC39A6, SMAD2, ST6GALNAC2, STYX, SYNCRIP, TYMS, UBXN8, ZYG11B
Column: 170289.f1.pdf-290-CUL9

Genes (48): ABCC2, AIF1L, B3GALNT1, C1orf115, CFL2, CIBAR1, DSE, ERICH5, FAM171B, FRMD6, FZD2, GAMT, GJA3, GPC1, GPR137B, HLTF, ID2, KLC3, KRT23, MFAP3L, MOCS1, MT1X, NLRP2, OGFRL1, OSBPL6, PDGFRL, PHLDB2, PLAGL1, PSTPIP2, RBM24, RDX, RHOF, RNF144A, RUNDC3B, SELENOP, SERPINB9, SIX4, SLC26A11, SMAD4, SPIRE1, TCEAL9, TIMP2, TMEM98, TUBB6, TWSG1, ZC2HC1A, ZC3H12C, ZDHHC2
Column: 170289.f1.pdf-291-JAG2

Genes (46): ATL1, CDKL5, CRAT, CYB5R4, DEF6, DENND1B, DGKE, DGKG, DMXL2, DNAJC22, FAM135A, FGD1, FSCN1, GALNT12, GGT1, GRAMD1A, GTPBP2, HSPA2, KCNH2, LEMD1, LPAR5, LRP4, MAN1A1, MSLN, NAV1, NPM2, OBI1, OSBPL3, PLEKHF2, PPP2R2C, RIBC2, RUNX3, SIPA1L1, SLC1A1, SLC25A24, SLC4A11, STC2, SVIL, TIAM1, TMEM74B, ZFYVE28, ZNF217, ZNF302, ZNF385A, ZNF502, ZNF586
Column: 170289.f1.pdf-292-TCEA2

Genes (48): ACSS1, AHNAK, ANK3, ARLN, ARSJ, ASAP2, CACNA1D, CCNG2, CD59, CHRM3, CYP1B1, DAPK1, DDB1, ERAP2, ETS2, FAM149A, FOXA1, GAB1, HACD1, HOXA13, HOXA5, INSIG2, ITGAV, LAMB1, MASTL, MATN2, MLLT3, MYH11, NFIA, NFIB, NRP1, OSBPL1A, OTUD1, PDE10A, PELI1, PGAP4, PLCE1, PPM1K, PPP2CA, REXO2, RUNX2, SLC7A2, SPAG1, STXBP6, TAPBP, TGFB1, TLE1, UTP4
Column: 170289.f1.pdf-293-PRKCH

Genes (48): ABCA5, ADAMDEC1, ADH1C, AGO2, AKAP5, AKT2, AMPD2, ATP10D, CA1, CA12, CA2, CBS, CDADC1, CHGA, CLCA1, EIF3B, FCGBP, FOXP1, GRPEL1, GUCA2A, HEPACAM2, JCHAIN, JMJD6, LDLRAD3, MYH11, NXPE4, PAFAH1B2, PELI1, PHF20, PIGR, PTGDR, PYY, RETREG3, RHOT1, RNF130, RSL1D1, SLC26A3, ST6GALNAC1, STAU1, TLE1, TMEM43, TNFRSF10B, TPD52L2, TRIM8, U2AF1, UFSP2, WASF2, WDR74
Column: 170289.f1.pdf-294-SRSF6

Genes (48): AARSD1, ACAD10, ADTRP, BCAS1, BTNL3, CAPN9, CDK4, CPSF4, EDIL3, ENO1, ENTPD5, ETFDH, FANCE, FOXF2, FRZB, FUT8, HIGD1A, ITLN1, ITM2C, LGALS4, LPAR1, MYO1A, PADI2, PDCD4, PDE4D, PDZD2, PITX1, PLA2G10, PLAC8, PLCE1, PRKACB, RAN, RHEBL1, RNH1, RPS19BP1, RTL10, RUVBL2, SCNN1B, SEMA6A, SET, STT3A, TENT5C, TMT1A, TP53I3, TSPAN1, VSIG2, ZNF282, ZNF526
Column: 170289.f1.pdf-295-SLC16A9

Genes (47): ADSL, AHCY, AP2M1, CASC3, CBFB, CDC42EP1, CDC6, DDX55, DHX30, DHX57, DIABLO, DVL2, EEPD1, EIF5A, ENC1, FGD5, GPR176, GSK3A, HILPDA, INTS5, ITIH2, LIPE, LTBP2, LY6G6D, MED20, MINDY4, MLF2, NOP56, ODF2, POLDIP2, RELCH, RFC3, RHBDF1, RUVBL1, SEH1L, SLC25A15, SNRNP48, TCOF1, TEAD3, TFAP4, TIMCC, TOP1MT, UBQLN1, VARS1, VDAC3, WSB2, ZNF74
Column: 170289.f1.pdf-296-KIF20A

Genes (49): AACS, ALG3, AP3M1, BUB3, CA9, CDKN2A, CFAP92, COPS7A, DCPS, DDX50, DNAH5, EDEM2, EXTL2, GANAB, GDPD5, GNS, GRAMD1B, GRB10, HABP2, KATNB1, M6PR, MEN1, MRPL37, NANP, NUMBL, OSBPL10, PDE10A, PDIA6, PPEF1, PSMF1, PWP2, RNF32, RPUSD4, SEC14L2, SGIP1, SHMT2, SLC25A39, SLC41A1, SLC9A7, SORD, SOX4, TEAD4, TMEM222, TMEM39B, TRAPPC4, TRPS1, VPS4A, ZRANB1, ZW10
Column: 170289.f1.pdf-297-DDX54

Genes (48): ADAMTS2, ADAMTS6, ALDH3B2, ALKAL1, ARHGEF28, ARMC6, BFSP1, BMP7, CERS2, DPF2, ECT2, EZH2, FIBP, G6PD, GLS2, GMPS, HAPLN3, HS6ST2, IRAK2, ITGA11, JADE3, KPNB1, LPCAT1, NAT10, NEU3, NKD1, NMT1, NOC4L, NOP14, P3H1, P4HA3, PA2G4, PREB, PRMT5, PTPRH, RCC2, RPN2, SF3B3, SIM2, SKA3, SLC71A1, SRPRA, SYNGAP1, TBX20, TCF7, TRIM28, USP5, YBX3
Column: 170289.f1.pdf-298-SSRP1

Genes (49): ACSL6, AUNIP, BMAL2, CD81, CFAP251, COQ10A, CSF2, DIO2, DTD1, EFTUD2, ESYT1, FTSJ1, GART, GAS2, GPN3, GRHL1, IL24, IPO5, KLC2, KLHL11, LDHB, LOXL2, LRRC34, MMP11, MORN4, MTHFD1L, NEK5, NOC3L, NONO, NSUN5, NT5C3B, ODAM, OGFOD1, OLFML2B, PAH, PJA1, PLAU, POLD2, PTP4A3, SMYD5, SNTB1, STC1, TNFSF11, TOMM34, TXNDC5, UNC119B, VWA2, XPO5, ZNF473
Column: 170289.f1.pdf-299-CSGALNACT

Paper: PMC4060771 (part 3 of 9)
